Paper: PMC12052796
Source: Rummagene, which extracts columns of genes from supplementary tables. Genes are given as human symbols even where the study used another organism, and not in the table's order.

Column: 41598_2025_Article_99119.nxml-Table_1-Criteria; 41598_2025_Article_99119.nxml-Table_2-Criteria
Genes (10): C4A, C9, PLAC8, C7, C12orf57, SUPT20H, C5, C3, C6, C2
